Source: Rummagene, which extracts columns of genes from supplementary tables. Genes are given as human symbols even where the study used another organism, and not in the table's order.

Genes (11): AQP1, AQP11, AQP12A, AQP2, AQP3, AQP4, AQP5, AQP6, AQP7, AQP8, AQP9
Column: ijms-17-01742.nxml--Gene_Symbol
Caption: 1.86, 33.54 ± 1.11, 36.25 ± 0.72, 30.92 ± 0.13, respectively (n = 3; **Table 1**)  Real-time quantitative polymerase chain reaction (RT-qPCR) Ct values of aquaporins (AQPs) expressed in undifferentiated 3T3-L1 cells (UDC; preadipocytes) and 3T3-L1 cells differentiated into adipocytes (DC; adipocytes)UDCAQP1AQP2AQP3AQP4AQP5AQP6AQP7AQP8AQP9AQP11AQP12

Paper: PMC5085770
